Paper: PMC7793860
Source: Rummagene, which extracts columns of genes from supplementary tables. Genes are given as human symbols even where the study used another organism, and not in the table's order.

Column: fcell-08-608747.nxml--Gene
Caption: 15 Tyr phosphatases have been reported to regulate molecules involved in early TCR signaling (**Table 1**)  Tyr phosphatases reported to regulate early TCR signalingPTPRAPTPRCPTPREPTPRHPTPRJPTPN2PTPN3PTPN4PTPN6PTPN11PTPN22DUSP22ACP1UBASH3AUBASH3B
Genes (15): UBASH3A, ACP1, PTPN2, PTPRJ, PTPN11, PTPRH, PTPN4, PTPN6, PTPRE, PTPRC, DUSP22, PTPRA, PTPN3, UBASH3B, PTPN22
